Paper: PMC13720105
Source: Rummagene, which extracts columns of genes from supplementary tables. Genes are given as human symbols even where the study used another organism, and not in the table's order.

Column: 41537_2026_782_MOESM2_ESM.xlsx-Supplementary_Table_4-Unnamed_4
Genes (324): REEP1, MTHFD1L, LIN28B, SIPA1L3, EVI5, BMPR1B, NOSTRIN, ANKRD11, ACYP2, MAPK8IP1, PHF2, IFT81, NDST3, ITCH, DPYS, LRP4, CNIH3, IL21, VRK2, ZNF813, ATF3, FAM120B, USP34, PAK6, DCAF12, OPRD1, SIPA1L1, ARHGEF26, HYKK, NT5DC2, WNT3, FOXP1, ZNF365, ZSWIM6, GIGYF2, PDZD7, RAB27B, SRPK2, TPD52L3, NGEF, STRN, STAT5A, WDR18, TCHP, CORO1A, FBXL17, DRD2, AGO4, SFMBT1, SAXO2, BABAM2, STAT5B, RMND5A, SFXN5, TNFRSF11A, PXDNL, ZNF804A, SPATS2L, FSIP1, ARHGAP27, PTPRH, SLCO4C1, PDE4B, ELAVL2, CYRIB, MYT1L, KCNN3, SORBS3, TEX14, ZCCHC14, HVCN1, TRPS1, AK4, NRIP1, BACH1, CCDC39, ACTB, ZNF408, NEK4, MYO1E, PPP1R13B, PARVG, CNNM2, EPHA5, LINGO1, LARGE2, RNF4, RORA, ASIC1, ALPK3, NISCH, TRAPPC3, NCAN, HTR7, FYB2, RBFOX1, BRINP2, CPNE2, MAP2K5, NPM1, SYNGR1, DZIP1, ZNHIT3, CPEB1, POLRMT, TBC1D5, VPS13D, BANK1, NUFIP2, CNTN4, MEGF10, SNX31, LMF1, XRN2, PLCL1, PLEKHM1, RALGPS1, PAXIP1, MACROD1, DNAH10, KANSL1, NCOR2, ATG13, PRKCD, MITF, TM4SF20, DEF8, SOX5, DIPK1A, ARHGAP1, MINDY1, CSMD1, ARFGAP2, PTPRT, DGKZ, KCNQ5, CACNA1D, SLC39A8, SERPINI1, WBP2NL, TCF20, DDB2, DNAJA3, C5orf63, RRM2, PPP3CC, RFTN2, CALCOCO2, PLEKHO1, UBE2L6, DCST2, NIBAN2, SPMIP3, UBAP2L, SPATA2L, HIVEP2, FAM120A, MTF1, XCR1, WDR26, C1orf53, MAPT, MARK2, DSTYK, PTPRJ, STAG1, SLC4A10, ITIH1, CACNA1E, ITPKB, F2R, FURIN, GNA13, TSNARE1, SECISBP2L, SRRM4, CACNA1C, NOD2, TIE1, RNF175, TET3, GSDME, DVL2, OSBP2, PPP3CA, ZNF79, CDK10, DLG4, DSCAM, TKT, PLLP, ITIH3, CDK5R1, TLR9, FAM168A, KIAA0825, XYLB, DDX56, RGS6, SMG6, ROBO2, PROX2, MAD1L1, TRIM37, LRP1, SORCS3, DLG1, PLAGL1, ELOVL7, KIAA1549, NR2E1, GPM6A, ASAP1, ARL17B, SPIRE2, CSTPP1, SLCO6A1, SLAIN2, TUSC3, ZDHHC8, ALAS1, ZFYVE21, CHRNA5, RBM6, SUFU, PRDM16, PRKD3, CENPA, LY6H, ATP5MC2, GATAD2A, TTC12, STAU2, RFT1, EYS, ZAN, MTFP1, ARL3, CHADL, GAP43, CACNB2, NIBAN1, GMIP, RERE, MFSD2B, SP1, DCC, TUBB3, LIMA1, VPS35L, NSF, PSD3, TFR2, CDH8, AFF1, EGLN1, PBX4, AGAP1, FANCL, WDR82, CTSK, MNS1, EP300, INA, WIPI2, SP4, PCCB, SLC12A9, RPRD2, LPP, SIRPA, CSDC2, EIPR1, ANK3, SH3RF1, POC1B, CERT1, SLC9A1, TCF4, RNF38, EDN2, PPARGC1A, L3MBTL2, NHLH1, PBRM1, MUC6, GIGYF1, PIGO, ARHGEF7, SMYD2, RALY, HORMAD1, UBAP2, MGAT5, UBE2D2, PITPNC1, FGR, BORCS7, INHBC, ATAD2B, UNC13A, CTDSPL, ZNF644, PEX16, NPAS3, SATB2, BLTP1, TRANK1, COL8A2, PPP2R2A, FOLH1, MAPK3, ERBB4, PPIG, NR2F2, PBX1, SUGP1, CNIH4, STAB1, ATP6V0A1, NLRC5, ANO5, NT5C2, CHN2

Column: 41537_2026_782_MOESM2_ESM.xlsx-Supplementary_Table_7-Supplementary_Table_7_Gene-to-phenome_association_analysis_for_pleiotropic_genes_between_SCZ_and_all_QSM_phenotypes
Genes (290): NPM1, ZNF804A, BACH1, DDX56, INA, GATAD2A, EDN2, STAG1, DRD2, INHBC, PRDM16, CACNA1C, RALGPS1, USP34, BANK1, ASIC1, PLEKHM1, STAB1, DPYS, PXDNL, DLG4, COL8A2, EPHA5, PTPRH, SP4, DCC, XYLB, C5orf63, SLC9A1, CSTPP1, VPS13D, SRPK2, WDR26, ZNF408, ROBO2, DDB2, MAPK8IP1, PPARGC1A, SERPINI1, SFMBT1, TUBB3, CHN2, TCF20, PBX4, AGAP1, NUFIP2, SIPA1L1, PLAGL1, FURIN, TFR2, ZFYVE21, REEP1, DZIP1, SUGP1, SH3RF1, BLTP1, DSTYK, ARL3, VRK2, ARHGAP27, SMG6, MEGF10, TRPS1, LPP, TPD52L3, AGO4, ATF3, FOXP1, NR2E1, KANSL1, MFSD2B, NISCH, SUFU, PDE4B, SPIRE2, ZSWIM6, SORCS3, MAD1L1, PRKCD, STRN, DCAF12, FAM168A, STAT5A, ZDHHC8, SLC4A10, SMYD2, KCNQ5, CACNB2, ATAD2B, SP1, PHF2, MGAT5, KIAA1549, TSNARE1, IFT81, NOSTRIN, KCNN3, SFXN5, ITIH3, RBM6, CSMD1, PPP3CA, PPP1R13B, TUSC3, PTPRJ, GMIP, SIRPA, EVI5, FAM120B, PEX16, FANCL, MAPT, RAB27B, EYS, SPATS2L, PTPRT, DNAH10, PDZD7, ITPKB, TKT, LINGO1, CACNA1D, MTF1, DVL2, ITIH1, NPAS3, CDH8, CHADL, PBX1, UBE2D2, PROX2, XRN2, OPRD1, ACYP2, CIRSR, ZCCHC14, TCF4, F2R, STAU2, ZNHIT3, SECISBP2L, ZNF644, DGKZ, GIGYF2, LRP4, SPMIP3, SLCO4C1, PRKD3, ANK3, ZNF813, ERBB4, RGS6, MUC6, ATG13, UBAP2, PSD3, XCR1, TEX14, HYKK, WDR82, NSF, MTFP1, NEK4, KIAA0825, UBE2L6, SYNGR1, WNT3, NCOR2, SORBS3, NT5DC2, ARHGAP1, ALAS1, RFT1, FOLH1, WDR18, ATP6V0A1, L3MBTL2, BRINP2, RALY, DSCAM, TIE1, MAP2K5, MYT1L, TNFRSF11A, NCAN, MNS1, CTSK, TRANK1, NOD2, FGR, MARK2, MACROD1, CNNM2, CTDSPL, ANO5, PBRM1, DEF8, FAM120A, TRAPPC3, TET3, ZAN, MITF, SIPA1L3, PAXIP1, EGLN1, LY6H, PITPNC1, NT5C2, DLG1, LRP1, RMND5A, LIN28B, TCHP, SLC12A9, SATB2, ARFGAP2, CSDC2, RERE, WBP2NL, CORO1A, TTC12, CDK10, RBFOX1, TBC1D5, WIPI2, CENPA, TM4SF20, ASAP1, RPRD2, PPP3CC, ANKRD11, TRIM37, SOX5, NDST3, PPIG, ELOVL7, TLR9, PLLP, MAPK3, HTR7, RORA, NHLH1, PLEKHO1, CPEB1, HVCN1, CDK5R1, CHRNA5, PIGO, UNC13A, SLCO6A1, SPATA2L, CALCOCO2, GPM6A, PLCL1, EP300, CPNE2, CNIH4, RNF38, HORMAD1, POLRMT, OSBP2, NGEF, BMPR1B, ACTB, ZNF365, HIVEP2, PPP2R2A, ITCH, ZNF79, AK4, ARHGEF26, CACNA1E, SLC39A8, GIGYF1, MYO1E, ELAVL2, LMF1, UBAP2L, RNF4, ARHGEF7, NRIP1, RFTN2, CNTN4, PCCB, C1orf53, CNIH3, GAP43, FBXL17, ARL17B, DCST2

Column: 41537_2026_782_MOESM2_ESM.xlsx-Supplementary_Table_7-Unnamed_1
Genes (291): INHBC, ARHGEF7, XRN2, ZSWIM6, NSF, TUSC3, PIGO, EP300, SORBS3, PDZD7, ZNF644, INA, UBE2L6, TPD52L3, CNIH4, TRANK1, UNC13A, BANK1, PRKD3, UBE2D2, PLLP, C5orf63, SPIRE2, CDK10, EVI5, C1orf53, IFT81, SFXN5, DZIP1, PAXIP1, PHF2, NRIP1, PXDNL, DPYS, MAPK3, MGAT5, HVCN1, PSD3, EDN2, WDR82, RNF38, DLG1, LIN28B, RFT1, PAK6, ARL3, KCNN3, TM4SF20, STAB1, SPATA2L, ARHGAP1, MAPK8IP1, ITCH, BRINP2, PLCL1, STAG1, PPP2R2A, PCCB, F2R, DDX56, CACNB2, HTR7, CHN2, FOXP1, LMF1, ARFGAP2, LINGO1, SOX5, SLC39A8, FOLH1, KCNQ5, WBP2NL, SYNGR1, TBC1D5, CTDSPL, GATAD2A, ZAN, TCF20, CHADL, ACYP2, PBX4, RERE, MNS1, PPP3CC, CSDC2, RBFOX1, ERBB4, SUGP1, SFMBT1, FAM168A, CHRNA5, ZNF813, ATAD2B, PITPNC1, MFSD2B, PROX2, OSBP2, ITIH3, CPNE2, MITF, ZNF804A, SPMIP3, TUBB3, PBRM1, NISCH, PEX16, PLEKHO1, NPM1, LPP, ANO5, ITIH1, NT5C2, HORMAD1, REEP1, NEK4, RORA, NOSTRIN, PPARGC1A, RPRD2, EPHA5, KANSL1, PRDM16, FANCL, ZNF408, PTPRT, L3MBTL2, CACNA1E, SLCO6A1, SH3RF1, LY6H, KIAA1549, MYO1E, NCAN, EYS, UBAP2, PDE4B, STAU2, FAM120B, NPAS3, UBAP2L, PLEKHM1, TEX14, CALCOCO2, VPS13D, HIVEP2, XYLB, CTSK, ATF3, TFR2, STRN, DCST2, DNAH10, TRAPPC3, COL8A2, GMIP, STAT5A, BLTP1, ZFYVE21, MAP2K5, SP1, SIRPA, GIGYF1, DCC, XCR1, ITPKB, USP34, DGKZ, MTF1, ALAS1, LRP4, DLG4, DDB2, WNT3, SLC4A10, NHLH1, HYKK, ZNF79, FGR, ZDHHC8, ANKRD11, SERPINI1, DSCAM, MTFP1, NR2E1, ARHGEF26, SECISBP2L, TLR9, LRP1, TRPS1, RALY, NDST3, MAD1L1, RMND5A, TRIM37, CSMD1, ZCCHC14, SMG6, DEF8, WIPI2, ELAVL2, RBM6, ROBO2, BACH1, AGAP1, OPRD1, DCAF12, ANK3, ATG13, SLC9A1, BMPR1B, AK4, NGEF, ARL17B, PRKCD, MEGF10, KIAA0825, SATB2, ASAP1, ARHGAP27, CSTPP1, TCHP, FBXL17, ELOVL7, POC1B, GIGYF2, ZNF365, SP4, DVL2, SLCO4C1, PPIG, GPM6A, CACNA1D, SIPA1L1, ACTB, TTC12, PLAGL1, CENPA, GAP43, MUC6, AGO4, EGLN1, NCOR2, FURIN, RNF4, SMYD2, NT5DC2, WDR18, CPEB1, PTPRJ, SRPK2, SIPA1L3, WDR26, PPP3CA, DSTYK, TIE1, MAPT, PBX1, TKT, MARK2, ZNHIT3, SUFU, CNTN4, RGS6, MACROD1, MYT1L, SORCS3, FAM120A, SLC12A9, NOD2, PPP1R13B, CDH8, CACNA1C, CORO1A, ATP6V0A1, TCF4, RAB27B, CNNM2, DRD2, TSNARE1, ASIC1, POLRMT, TET3, RALGPS1, CDK5R1, RFTN2, TNFRSF11A, NUFIP2, CNIH3, PTPRH, SPATS2L, VRK2

Column: 41537_2026_782_MOESM2_ESM.xlsx-Supplementary_Table_8-Supplementary_Table_8_Virtual_drug_screen_based_on_critical_shared_genes
Genes (11): MAPT, BANK1, ANKRD11, MAP2K5, PPP3CA, PROX2, CANX, SLC39A8, FAM120A, CRHR1, PLEKHO1
